Paper: PMC7834992
Source: Rummagene, which extracts columns of genes from supplementary tables. Genes are given as human symbols even where the study used another organism, and not in the table's order.

Column: aging-13-202304-s003.xlsx-工作表1-Supplementary_Material_1_Sense_mutations_of_CDS_in_11_pairs_GH-Pas
Caption: as GNAS and 1/11 in GH-PAs, were identified with a low frequency of occurrence (**Supplementary Material 1**)
Genes (183): ITGAE GNAS MYO1F KDM4E KIF27 TUBB8 FOSB KRTAP10-4 FCRL1 DYRK3 NBPF11 LRRC3C CYP4A11 DSC3 PRG4 FCGBP CADPS OR2T33 KDM6B USP17L2 NBPF8 TTC14 KRTAP4-3 ATAD3B GOLGA8K NPIPB5 EPB42 CLEC18B IQSEC2 CBX2 LYPD6B OR11H2 HRNR ZNF705G POTEF FAM107B MUC7 ABT1 NCKIPSD TIAL1 RGPD8 SFTPA2 OR8B12 MTOR FOXD4L1 WNK2 PRB4 MUC12 NBPF10 MUC4 BPHL ZBTB9 CELSR2 PPP1R15A NBPF9 HYDIN KRTAP4-11 ABTB1 NBPF15 PDPR ZDHHC11 ABCC1 SPEN CHM ZNF98 PPP1R3E CACNA1C ZNF732 CACNA1D F10 ZNF534 TCHH DGKZ CSF2RA KMT2C TBC1D3F VWA5B1 GCNA OVOL1 SECTM1 SOCS4 ATAD3A OR11H1 HRG CEACAM8 POM121C GPAT2 ARHGAP33 GNAQ RPS12 DYNC1LI2 RPL10L TROAP LAMB3 CLIC6 PGA3 SBNO2 TGFBR2 HNRNPCL2 ANKRD36 ZNF318 FCGR2A TXNDC2 RSPH10B2 SPATA31D3 GOLGA6L10 OR5AP2 CDK11B LMTK3 CYP2D6 LRP5 MAGEC1 POM121 NTRK3 VN1R4 GOLGA8R CCDC74A MYO9B ZFHX4 IGSF8 MUC20 ZNF844 RETSAT INHBA GOLGA6A SKOR2 KRTAP5-3 ABCA6 AGAP6 KYNU GOLGA8A RRP1B OR9G1 DRD4 IL22RA2 ADGRG6 PRAMEF4 OR2L8 DCTN1 HS6ST1 MUCL3 PCSK7 KRTAP2-4 OR2T8 CROCC PRMT9 GOLGA8J COL5A2 RPGR PRAMEF5 SLC23A1 PRAMEF12 SEC23IP ARHGAP42 CDC42BPA R3HDM2 CACNA1B MDC1 HCAR2 WDR72 NBPF3 ADCY8 SATL1 MUC5B ANAPC1 MICAL2 POTEH PCDHB7 CD163L1 NCKAP5L HRCT1 MYLK4 SVIL NFX1 EPHA8 CNTNAP3 TDG VPS29 CENPV PCNT OR9G4 KRT6B ARL17A
